Paper: PMC5355473
Source: Rummagene, which extracts columns of genes from supplementary tables. Genes are given as human symbols even where the study used another organism, and not in the table's order.

Column: Data_Sheet_1.XLSX-supplementary_table_-11-Unnamed_3
Caption: of D-genome chromosomes retained within each group was calculated for each cross (Supplementary Table **1**)  Click here for additional data file
Genes (6): F8, F7, ATP5PF, F3, F5, F2
